Paper: PMC12208666
Gene lists read by software from the paper's tables and supplementary files (Rummagene). Names were converted to human gene symbols, whatever the organism studied; row order is not kept.

Column: elife-89425-supp3.csv--Z_chromosome
Genes (39): AP3B1, CDC37L1, ABHD17B, AOPEP, BRIX1, CEMIP2, ATP5ME, CETN3, AGTPBP1, ANKRD55, CDK7, CCDC171, CARNMT1, CCDC112, ACO1, APTX, C9orf72, ANKRA2, ATG12, AMACR, CEP78, CHD1, ARHGEF39, AK3, ACAA2, APBA1, COMMD10, CERT1, CENPK, CENPH, ARRDC3, CAAP1, BDP1, CCNH, ZNG1A, AGGF1, CLTA, ATP5F1A, BTF3

Column: elife-89425-supp3.csv--Unnamed_1
Genes (32): CSNK1G3, FAM174A, ERCC8, DNAJC21, ERBIN, ARB2A, ELAC1, ERMP1, ELAVL2, DNAJA1, CREB3, DCP2, EMC4, FCHO2, DCTN3, FANCG, CPLANE1, DTWD2, FBXL17, ERCC6L2, FKTN, DHX29, RIGI, ELP1, CWC27, FER, ECPAS, EXOSC5, FAM219A, FNTA, FEM1C, FBXO4

Column: elife-89425-supp3.csv--Unnamed_2
Genes (35): HINT2, IPO11, GOLPH3, HEXB, HINT1, GNE, KATNAL2, IDUA, HAUS6, INIP, HNRNPK, GNG10, HACD4, GIN1, KIAA0825, HSD17B4, ITGA2, HABP4, HMGCS1, FSD1L, KDM4C, KIF2A, FOCAD, GRIN3A, FXN, LMBRD2, LNPEP, GOLM1, HMGCR, KIAA1328, HSDL2, POFUT3, HAUS1, GALT, IL6ST

Column: elife-89425-supp3.csv--Unnamed_4
Genes (38): MOCS2, PARP8, MPDZ, MED18, PIGG, NOL6, PJA2, MTX3, NAA35, PIAS2, NMRK1, NFIB, MYORG, MTREX, PIGO, KGD4, MIER3, MRPS27, PIK3C3, PCGF3, MRPL17, MRPS30, NIPBL, NDUFS4, NUP155, NDUFAF2, MTAP, NLN, PIP5K1B, PELO, PAM, NSA2, PAIP1, PLAA, NUDT12, PHAX, PGM5, NTRK2

Column: elife-89425-supp3.csv--Unnamed_5
Genes (39): RICTOR, RAD17, PLPP1, PPWD1, RIOK2, RFK, RAD1, RFX3, PLIN2, RCL1, RPS6, RIC1, RAB3C, RIT2, PTAR1, SECISBP2, POLR1E, RPL37, RPL17, RNF38, RNF20, RPS23, PTCD2, RHOBTB3, PSIP1, PTBP3, RPP25L, RGP1, PUM3, REEP5, RNF180, RGMB, SCAMP1, PPIP5K2, RGS7BP, RNF170, RASA1, PTGR1, PPIC

Column: elife-89425-supp3.csv--Unnamed_6
Genes (39): TMEM161B, SRFBP1, TENT2, TARS1, SNX24, THAP1, SPTLC1, SYT4, TMEM167A, ST8SIA5, SMIM15, SNX30, SHLD3, SERF1A, SLC38A9, SGTB, SHC3, SPIN1, SLF1, STARD4, TMED7, SREK1, SLC44A1, TBCA, SMAD2, SETD9, SNCAIP, SNX18, STOML2, SNAPC3, SMC5, SREK1IP1, SMAD7, SRP19, SETBP1, SNX2, SUB1, SMARCA2, SLC30A5

Column: elife-89425-supp3.csv--Unnamed_7
Genes (33): ZSWIM6, UGCG, UTP15, TSTD2, TRIM23, TRAPPC13, TTC33, TOPORS, SKIC3, ZFYVE16, TMEM38B, TMEM267, ZBTB35, UBE2R2, UBAP2, TUT7, ZFR, ZCCHC9, WDR41, TNPO1, TXN, ZFAND5, TUSC1, UHRF2, XPA, VCP, TPGS2, WDR36, UBAP1, TMEM171, ZDHHC21, WDR70, UBQLN1

Column: elife-89425-supp4.csv--gene_id
Genes (603): PLIN2, ATOSB, RASEF, CDC42SE2, FOXD1, CCDC152, MTREX, ZNF462, FEM1C, CCNH, NANS, ELOVL7, SMC5, MINAR2, MYORG, RIOK2, ADGRV1, ENHO, ELAC1, ACAA2, TENT2, LINGO2, TRPM3, MLANA, ANXA1, PLCXD3, SRP19, UHRF2, MAPK4, NDUFAF2, GAS1, RNF38, TMEM271, PHAX, ABCA1, TUT7, NARS1, ZFYVE16, PTPRD, SLC25A46, PGGT1B, RANBP3L, SKP2, SSBP2, RAX, KIAA1958, MACIR, PARP8, DAB2, DNAJB5, ABHD17B, SMU1, CENPK, NTRK2, PGAP4, MAMDC2, NIPBL, RGMB, IER3IP1, NFIB, C9orf72, F2RL1, CTSL, DCP2, RPS23, PRRC1, ENC1, LIPG, ACER2, XPA, FAM240A, PTBP3, SLC30A5, SUB1, FYB1, KLF9, PAM, SLC49A3, FRMPD1, ZNF608, MYO5B, ISL1, KIAA1328, CCDC171, CRHBP, CD274, FST, IQGAP2, AQP3, RNF170, MIER3, MCC, CDC14B, ATP5ME, CER1, GZMA, ZCCHC7, FGF10, RAD17, PRUNE2, GFM2, AK3, WDR36, CTIF, TBCA, NPR2, PDE6B, STARD4, RASGRF2, ERCC6L2, FAM169A, NIM1K, EDIL3, ARHGEF39, BRIX1, LYSMD3, HOOK3, PCSK1, MAP1B, ANKDD1B, NMRK1, UBQLN1, ALDH1A1, DHX29, DNAJA1, PLPPR1, MCTP1, RFX3, LPAR1, UBE2R2, TRIM23, TYRP1, GNE, AP3S1, RFK, TTC39B, MRPS30, SPINK4, SLC28A3, SEMA4D, RFESD, NOL6, FRMD3, ZFR, RNF20, SH3GL2, NXNL2, TAL2, TUSC1, LIFR, APBA1, NRG1, RCL1, PALM2AKAP2, PTGR1, HSD17B4, EPG5, HSD17B3, EXOSC5, HAUS1, ERBIN, SNCAIP, ANKRA2, EGFLAM, LRRC70, TPM2, DEPDC1B, PSTPIP2, RIGI, CEP78, KANK1, ISCA1, FBN2, CHD1, SIGMAR1, CHSY3, DCAF10, GDA, SLC26A1, MRPL17, PPIP5K2, CNTFR, CMYA5, INIP, CCDC112, ARL14EPL, CAMK4, SYK, TJP2, ATG10, OTP, MCIDAS, PCGF3, ECPAS, TRIM14, SYT4, MELK, RICTOR, ANKRD55, PLK2, RAI14, KIF24, GAK, UNC13B, RGP1, LMNB1, TMEM161B, CEMIP2, LYRM7, RGS7BP, CSNK1G3, ZDHHC21, TMEM171, CARNMT1, SAXO1, RORB, ZCCHC9, CERT1, CLTA, RMI1, CPLX1, SLC1A3, PSD3, GOLM1, TTC33, F2R, S1PR3, SLC35D2, LNPEP, GLIS3, AOPEP, HACD4, RPL17, TMEM174, PDZD2, FCHO2, PDE8B, PTCH1, CELF4, NFIL3, MSH3, SV2C, PIP5K1B, DENND4C, ARRDC3, ELP1, CNTLN, FAM151B, DYM, VLDLR, IL6ST, PAX5, PCSK5, BTF3, ACO1, GPBP1, CDO1, ELAVL2, IL7R, TLE4, TXN, SCAMP1, DTWD2, VCAN, KIF27, IDUA, PHF24, ATG12, GRHPR, RAD1, FBXL17, PIK3C3, SPIN1, PTAR1, NPR3, REEP5, PGM5, TAF1C, CENPH, NUP155, TDRD7, SNX2, ZSWIM6, SPEF2, MUSK, RAB3C, FXN, MAN2A1, LPL, NUDT12, RIT2, NDUFS4, KIAA0825, SPTLC1, TRAPPC13, S100Z, SKIC3, THAP1, DIRAS2, HEXB, THBS4, MCCC2, SERINC5, XRCC4, SLC12A2, ATP5F1A, HDHD2, CKS2, SMIM15, KIF2A, SLC45A2, HNRNPK, ITGA2, SHLD3, LURAP1L, AK6, ROR2, DNAI1, PPWD1, HINT1, POLK, CCL19, ALDH7A1, PRR16, OSMR, PMAIP1, MARVELD2, MAST4, CWC27, CEP120, NUDT2, PLGRKT, MARCHF3, POFUT3, BNC2, ANKRD34B, LVRN, C1QTNF3, IPO11, ARSB, ZBTB5, TPGS2, ANKRD31, KCNV2, TMEM8B, ACOT12, SNAPC3, NADK2, FSD1L, PIGG, UBAP1, SREK1, CKMT2, PLAA, CPLANE1, SETBP1, SLC27A6, OSTF1, RAD23B, TRPM6, LSM5, SERF1A, DMRT2, BDP1, MSMP, RIC1, SMC2, F2RL2, CFAP53, SLC46A2, ISOC1, EFNA5, FNTA, NSA2, CARTPT, VCP, GCNT1, CREB3, ESM1, TMEM38B, DCAF12, TNPO1, SRFBP1, COX7C, ARSK, FAM219A, IL31RA, UTP15, GRAMD2B, TOPORS, GHR, C7, RXFP3, PRDM6, JSRP1, IL11RA, SUSD1, RUSC2, TMC1, NAA35, SNX18, ERMP1, UBAP2, TESK1, ARHGEF28, MED18, HINT2, PJA2, FER, DDX4, APTX, GRIN3A, HMGCS1, STOML2, UGCG, CAST, SMAD7, NLN, PRKAA1, FOCAD, LHFPL2, TMEM167A, DGKQ, IDNK, SMARCA2, HMGCR, B4GALT1, SREK1IP1, TNFAIP8, MAP3K1, CAAP1, MPDZ, CDK7, EMC4, ST8SIA4, TMEM175, DMRT3, MEGF10, SLF1, TARS1, SLC24A2, ARID3C, APC, CDC20B, DAPK1, PPIC, GPX8, C9, EMB, PIGO, CCDC125, NCBP1, KLF4, MRPS27, DOCK8, RASA1, SKOR2, MTAP, FOXE1, LOXHD1, SETD9, HEMGN, PIAS2, COMMD10, TMOD1, SECISBP2, TLN1, ME2, SHOC1, CDC37L1, DMXL1, TMED7, GDNF, PELO, TEK, PTGER4, ALDOB, SHB, ARB2A, CCNO, RPL37, SNX30, HTR1A, PAIP1, EPB41L4A, TSTD2, MTMR12, AMACR, FANCC, RPP25L, MLLT3, DNAJC21, ARL15, CHRNA6, MBLAC2, CD180, ZNG1A, VPS13A, JMY, FN3KRP, ADAMTS12, CNTNAP4, RPS6, ADAMTS19, AGGF1, FAM174A, CCL28, GOLPH3, ZFAND5, HAUS6, PSIP1, HAPLN1, HSPB3, BRD10, HOMER1, PLPP1, SLC44A1, KDM4C, WDR41, PRXL2C, DCTN3, JAK2, GALT, TMEM267, MOCS2, SLCO4C1, SEMA6A, SLC25A51, RHOBTB3, SLC38A9, PDCD1LG2, FKTN, LMBRD2, FREM1, ERCC8, C6, GCNT4, GNG10, MTX3, AUH, ARK2C, OXCT1, NNT, POC5, HABP4, KGD4, ZNF366, CHRNB3, SHC3, IFT74, KCNN2, PTCD2, ZNF367, PSAT1, CAPSL, WDR70, ADAMTS6, CETN3, PIK3R1, SKA1, AGTPBP1, MEF2C, DMRT1, FBXO4, TOMM5, POLR1E, YTHDC2, SVEP1, HSDL2, TRIM36, SMAD2, AP3B1, DMGDH, SLC14A1, TMEM215, LRRC2, DHFR, DNAJC25, SIGLEC15, ZBTB35, TMEM252, TBC1D2, ITGA1, SPAG8, GLDC, ADAMTSL1, ST8SIA5, LOX, FANCG, GIN1, CORO2A, HCN1, SNX24, SGTB, TRABD2A, KATNAL2, SLC1A1, PUM3, GADD45G, SELENOP, CCBE1, ZBTB7C, RNF180

Column: elife-89425-supp6.csv--Unnamed_1
Genes (8): SDC1, PFKP, SIX2, EEIG2, PHETA1, FBXL13, EDA2R, CENPE
